Paper: PMC4073507
Source: Rummagene, which extracts columns of genes from supplementary tables. Genes are given as human symbols even where the study used another organism, and not in the table's order.

Column: 12864_2014_Article_6167.nxml--Gene_symbol
Caption: mapped reads, for each sample. The five most frequent transcripts are shown in Table **2**  Top five transcripts with most assigned readsTTNMYH1NEBMYH2ACTA1
Genes (5): ACTA1, MYH1, MYH2, NEB, TTN
